Paper: PMC12832642
Source: Rummagene, which extracts columns of genes from supplementary tables. Genes are given as human symbols even where the study used another organism, and not in the table's order.

Column: Table1.docx-0-Interactors; Table1.docx-1-Interactors; Table1.docx-2-Interactors; Table1.docx-3-Interactors; Table1.docx-4-Interactors; and 1 more
Genes (5): KDM1A HDAC1 SIN3A HDAC2 RBBP7
